Paper: PMC6549554
Gene lists read by software from the paper's tables and supplementary files (Rummagene). Names were converted to human gene symbols, whatever the organism studied; row order is not kept.

Column: MCS003814Wil.nxml--Gene
Caption: mutations affecting protein-coding genes detected in the tumor biopsy, seven of which were subclonal (**Table 1**)  Somatic nonsynonymous single-nucleotide variants (SNVs) and indelsHSPG2CNR2DNAJC13MUC7RAPGEF2FRG1DPCR1PTPN6AHNAK2TXNDC2ZNF57GRIK5SYNJ1PLCXD1USP7
Genes (15): AHNAK2, CNR2, DNAJC13, FRG1, GRIK5, HSPG2, MUC7, MUCL3, PLCXD1, PTPN6, RAPGEF2, SYNJ1, TXNDC2, USP7, ZNF57
